Paper: PMC12832884
Gene lists read by software from the paper's tables and supplementary files (Rummagene). Names were converted to human gene symbols, whatever the organism studied; row order is not kept.

Column: Table1.xlsx-Sheet_1-Only_HCCDB18
Genes (31): ABCB4 ACSM5 ADH4 C8G C9 CD302 CFHR4 CYP2C9 CYP4A22 GATM GPD1 HP ITIH4 MAP1LC3A MBL2 MFSD2A MRPL23 MT1X OAF ORM1 PPP1R3B SAA1 SAA2 SDS SERPINA3 SLC13A5 SNORC SORL1 TDO2 THRSP TTPA

Column: Table1.xlsx-Sheet_1-Only_GSE14530
Genes (25): ACOX1 ADH6 ALDH1B1 ANXA10 BPHL CIDEB CYB5A DEXI EI24 ESRRA FCGRT FTCD GSTA1 HGD HLF MSRA NNT NR1I3 PEMT SLC27A2 SPP2 SUCLG2 SULT1A1 TM7SF2 ZG16

Column: Table1.xlsx-Sheet_1-Only_TCGA
Genes (47): ADH1C ADK AMDHD1 ANG AOX1 APOA1 APOA5 APOF ASS1 AZGP1 BAAT C3 C4BPB CLYBL DGAT2 ECI1 F7 FETUB FGA FGG GABARAPL1 GADD45G GPT GPT2 GSTZ1 HGFAC IGF1 ITIH1 KIF22 LDHD LHPP LIPC MAT1A MCEE MST1 NDRG2 NMRK1 PAH PANK1 PGLYRP2 PLG PPP1R1A PROC SLC51A SPRYD4 SYBU TMEM82

Column: Table1.xlsx-Sheet_1-HCCDB18_AND_GSE14530_NOT_TCGA
Genes (15): ALDH2 CBR4 CD81 CYP2A6 CYP4F3 DNASE1L3 HADH HAO2 HSD11B1 LCAT LONP2 MTHFD1 NR3C1 RIDA TPMT

Column: Table1.xlsx-Sheet_1-HCCDB18_AND_TCGA_NOT_GSE14530
Genes (37): A1BG ACSM2A ACSM2B ADH1B ALDOB APCS ASPDH BOK C1R C4BPA CDO1 CFHR2 COBLL1 COL18A1 CPS1 CYP4F2 CYP4V2 CYP8B1 DHRS1 F9 FGB GLYATL1 HAGH HSD17B13 LPA N4BP2L1 NHERF2 PBLD PLGLB1 PLIN5 RBP5 RCAN1 SAA4 SLC27A5 SLCO1B1 TMEM220 TTC36

Column: Table1.xlsx-Sheet_1-GSE14530_AND_TCGA_NOT_HCCDB18
Genes (38): ADI1 AGXT ALDH5A1 ALDH6A1 APOC3 ATF7IP2 BHMT CAT CRYL1 CTH CYP2C8 DCXR F13B FMO3 G6PC1 GAMT GCDH HAAO HPD HPR HPX HSD17B8 LECT2 OTC PCK1 PIPOX QDPR RBP4 RCL1 RGN SARDH SERPING1 SLC22A1 SLCO2B1 SORD SULT2A1 TMT1A TTR

Column: Table1.xlsx-Sheet_1-HCCDB18_AND_GSE14530_AND_TCGA
Genes (39): ABAT ACAT1 ADH1A AFM AKR1D1 AKR7A3 AQP9 AR C1S C8A C8B CD14 CYP3A4 CYP4A11 DPYS ECHDC2 ECHS1 EHHADH EPHX2 F11 FBP1 GHR GLYAT GNMT GPLD1 GRHPR HAO1 HSD17B6 IGFBP4 KLKB1 MASP2 PCK2 RDH16 SEC14L2 SERPINC1 SLC10A1 SLC22A7 SLC38A4 TAT
